Gene lists read by software from the paper's tables and supplementary files (Rummagene). Names were converted to human gene symbols, whatever the organism studied; row order is not kept.

Genes (16): TLR3, SEMA6A, CUL1, PHB2, FNDC1, DOCK1, ANK2, CUL7, PTPRC, INTS1, APBB1, CASP8AP2, RAG1, PDE1A, RPS3, LGMN
Column: main.nxml--Gene_ID
Caption: analysis of the identified 113 proteins showed that 17 proteins are associated with apoptosis (**Table 6**)  Properties of the identified apoptotic proteins following direct microglia treatment (DMT) of neuroblastoma cell line. The properties were identified by Progenesis Software after the LC-MS analysisAPBB1ANK2CASP8AP2CUL1CUL7DOCK1FNDC1INTS1LGMNMT1PDE1APHB2PTPRCRAG1RPS3SEMA6ATLR3

Paper: PMC8715334
